Paper: PMC2585739
Source: Rummagene, which extracts columns of genes from supplementary tables. Genes are given as human symbols even where the study used another organism, and not in the table's order.

Column: ebo-4-171-s2.xls-Expression_Higher_in_YRI-Gene_Symbola
Caption: Using the web application Happlotter, **2**  Evidence of selection among the genes with expression higher in the YRI samples
Genes (220): ACADM, ACAP1, ACOT9, ACSL5, AFG3L2, AGPS, AIFM1, ALG8, ANAPC13, ANKRD49, ANO10, ANP32E, ANXA4, AP1G1, AP3M1, APOOL, ARHGAP9, ARMC1, ARMCX6, ASNSD1, ATP6V1B2, B3GALNT2, BCLAF1, BIN1, C19orf12, C2CD5, C9orf78, CAP1, CASP7, CBFB, CCDC12, CCDC125, CCDC47, CCDC59, CD53, CDC42SE2, CEP128, CEPT1, CHMP2A, CLEC2D, CLNS1A, CMC2, COIL, COQ2, COQ7, CORO1C, CSNK1D, CTNNBL1, CTR9, CXCR3, CYB5B, CZIB, DNAJC7, DPM1, EDRF1, EEF1AKMT1, EIF5B, ELF1, ELP3, ENY2, ERH, ERI3, FAM91A1, FBXO3, FMR1, FTSJ3, FUCA2, FUNDC1, FUS, FUT4, GBP1, GDI2, GNAI3, GOLGA7, GPATCH11, GPATCH8, GSPT1, GSR, H3C8, HDAC1, HEATR6, HIRIP3, HNRNPH3, HOOK3, IKZF3, INTS14, KAT6B, KDSR, KLHL2, KNL1, KRAS, KTN1, LEO1, LGALS3BP, LIPH, LPCAT3, LSM1, LUC7L2, LZIC, M6PR, MAX, MBIP, MED1, METAP1, MFAP1, MFAP3, MGST3, MRFAP1, MRFAP1L1, MRPL51, MTHFD1, NDUFAF1, NGDN, NRDC, NSRP1, NUB1, NUMB, OBI1, OSGEP, OSTF1, PABIR1, PAF1, PBDC1, PCTP, PDHA1, PDIA6, PDP1, PGGT1B, PITPNA, PITPNB, POLR3F, PPHLN1, PPP1CC, PPP3CA, PPP3CC, PRPF38A, PRPF38B, PRPS1, PSMA4, PSMC3IP, PSMD7, PTER, PTPN12, PUS3, PWP1, QNG1, RAB18, RBM15, RHOBTB2, RNF146, RNF170, RRN3, RTF1, RTP4, RUFY1, SAMD8, SBNO1, SCP2, SERPINB1, SERPINB9, SFMBT1, SGPP1, SIRT1, SKA2, SKAP2, SLC20A2, SLC39A8, SLIRP, SMIM12, SNRPD1, SNTB1, SNW1, SPTLC1, SPTLC2, SPTY2D1, SS18, SS18L2, SSRP1, SSU72, STX7, SUDS3, SUPT16H, SUPT4H1, SUV39H2, SYNCRIP, TAF15, TAOK3, TBX21, TCHP, TDP2, TM9SF3, TMEM14B, TMEM170A, TMEM59, TNFRSF13B, TOX4, TRAPPC6B, TRIM25, TRIM41, TRIP4, TRMT6, TRUB1, TSLIG3A, TST, TWNK, TYW2, UBE2K, UPF2, UPF3A, URI1, UTP3, VAMP5, VPS36, WASHC4, WDR4, YES1, YTHDC1, ZKSCAN5, ZMAT2, ZNF830

Column: ebo-4-171.nxml--Gene_Symbol
Caption: were found to be targets of significant recent positive selection (empirical P < 0.05) (**Table 1**)  27 differentially expressed genes between the CEU and YRI samples are under recent positive selectionDPY19L2P2MRPL53SH2B3PTGES2ACOT7CENTB5BAIAP2L1FYCO1TCF7DPP7QTRT1TRAP1AGPSSGPP1C1orf212PCTPZKSCAN5FLJ20699HNRPH3CCDC59WDR4VPS36CTNNBL1IKZF3HDAC1EIF5BMETAP1
Genes (25): ACAP3, ACOT7, AGPS, BAIAP2L1, CCDC59, CTNNBL1, DPP7, EIF5B, FYCO1, HDAC1, HNRNPH3, IKZF3, METAP1, MRPL53, PCTP, PTGES2, QTRT1, SGPP1, SH2B3, SMIM12, TCF7, TRAP1, VPS36, WDR4, ZKSCAN5

Column: ebo-4-171-s1.xls-Expression_Higher_in_CEU-Gene_Symbola
Caption: 1 and 2. In contrast, expression HNRPH3 was found to be higher in YRI. **Supplemental Tables 1**  Evidence of selection among the genes with expression higher in the CEU samples
Genes (124): ABCA7, ABHD8, ACAP3, ACOT7, ACTA2, ADAM8, AHCY, ANKLE1, APRT, ARHGAP33, B4GALT2, BAIAP2L1, CCR7, CD44, CDKN1A, CDT1, CLIP2, CTTN, CUL7, DDB2, DDR1, DHX58, DPP7, DPYSL2, DVL3, EGR1, EIF6, ENDOG, EPS8L2, FAAP100, FASN, FBXL19, FBXL6, FCER2, FLII, FOXP4, FYCO1, GRAMD1A, GRINA, GTPBP3, H1-10, H3C2, HDAC10, HEBP2, HMGA1, HROB, HSPG2, ICAM5, IL16, INCENP, IRF2BPL, ITPKB, IZUMO4, JPH4, JUNB, LIME1, LRRC24, LTBP4, MAP1S, MAPK8IP3, MLST8, MRPL53, MRPS7, MTA1, MYO9B, MZT2B, NCOR2, NEK6, NFKB2, NME3, NOC4L, NPHP4, OXER1, PAPLN, PFKL, PIDD1, PIEZO1, PLA2G6, PLCG1, PLK3, PLXNA3, POMZP3, PPP2R1A, PRR14, PTGES2, PTMA, PTOV1, QTRT1, RAVER1, RECQL4, RFX1, RGS14, RPS23, RPUSD1, RXRA, SH2B2, SH2B3, SLC39A14, SMARCB1, SOX4, SPATA20, SPATC1L, SRM, SS18L1, SYTL1, TAPBP, TBC1D17, TCF7, THOP1, TICAM1, TLR6, TMED3, TMEM129, TMOD1, TNIP1, TPCN2, TRABD, TRAP1, TSPAN33, TUBB2B, TYK2, UVSSA, VDR, ZNRF1
